Source: Rummagene, which extracts columns of genes from supplementary tables. Genes are given as human symbols even where the study used another organism, and not in the table's order.

Genes (14): CSRNP3, CXADR, FRMPD4, FRRS1L, GABRB1, GABRB3, GRIN2A, GSK3B, KCNJ6, NTRK3, PROX1, RBFOX1, ROBO2, STXBP6
Column: v1.xml-Table_3-Overlapping_gene_isoforms

Paper: PMC7096153
